Paper: PMC10146071
Source: Rummagene, which extracts columns of genes from supplementary tables. Genes are given as human symbols even where the study used another organism, and not in the table's order.

Column: medicina-59-00755.nxml--Gene
Caption: and extension at 72 °C for 30 s. The primer pairs are shown in **Table 1**  Sequences of primers used in the PCR analysis of CCD-986sk fibroblastsCOL1A1MMP-1MMP-3TNF-αIL-6SOD1GAPDH
Genes (5): COL1A1, GAPDH, IL6, MMP3, SOD1
